Gene lists read by software from the paper's tables and supplementary files (Rummagene). Names were converted to human gene symbols, whatever the organism studied; row order is not kept.

Genes (28): VEGFA, IL1B, ZFP36L1, F2R, THBS1, EPHB2, CXCL2, ENG, PLAU, CD44, SPHK1, NRP1, EDIL3, EFEMP2, MMP15, FGFR3, CCN2, FGF2, PLAUR, NRP2, EGFR, SERPINE1, COL4A1, TGFA, EPHB4, COL4A2, ANPEP, MMP10
Column: fonc-04-00163.nxml--Gene
Caption: The A2780 cell lines differ only by a single TP5**3**  Angiogenic genes that are differentially expressed in the A2780 wild-type and mutant TP53 ovarian cancer cell lines and after treatment with hypoxiaGENES UPREGULATED IN MUTANT A2780 TP53 CELLS LINES COMPARED TO WILD-TYPE A2780 TP53 CELL LINESMMP10FGF20ADAMTS1EFNB2F2RGENES UPREGULATED IN WILD-TYPE A2780 TP53 CELLS LINES COMPARED TO MUTANT A2780 TP53 CELL LINESHIF1AVEGFCANGPTL4GENES UPREGULATED BY HYPOXIA vs. CONTROLVEGFAEFNA3

Genes (10): HIF1A, ADAMTS1, VEGFA, MMP10, EFNB2, F2R, ANGPTL4, VEGFC, FGF20, EFNA3
Column: fonc-04-00163.nxml--Gene_symbol

Paper: PMC4064453
